Paper: PMC2889040
Gene lists read by software from the paper's tables and supplementary files (Rummagene). Names were converted to human gene symbols, whatever the organism studied; row order is not kept.

Column: v1.xml-Table_1-Nearby_gene
Genes (17): DLC1 PLXNA4 ZBTB35 SPATA3 PIP4K2A FAM53B CCKAR POMGNT2 ADGRE1 ASB17 CNNM1 AIMP1 MAST2 CIAPIN1 GPC6 HBB DDC

Column: v1.xml-Table_2-Unnamed_15
Genes (15): CIAPIN1 FAM53B MAST2 DDC ADGRE1 ASB17 CNNM1 ZBTB35 PLXNA4 GPC6 HBB SPATA3 SCO1 POMGNT2 PIP4K2A
